Paper: PMC9075231
Source: Rummagene, which extracts columns of genes from supplementary tables. Genes are given as human symbols even where the study used another organism, and not in the table's order.

Column: JAH3-10-e022247.nxml--Gene_ID; JAH3-10-e022247.nxml--Protein_symbol
Caption: (complement C1s), THBS1 (thrombospondin 1), and COL3A1 (collagen type III alpha 1 chain) (Figure **8**)  Downregulated DEPs in Secretome and Their Association With KEGG PathwaysMAMDC4SYNPOMCM4ITGA11SLIT3FGF18AHNAK2DUTSLC9A3‐AS1
Genes (8): AHNAK2, DUT, FGF18, ITGA11, MAMDC4, MCM4, SLIT3, SYNPO
